Paper: PMC7536259
Gene lists read by software from the paper's tables and supplementary files (Rummagene). Names were converted to human gene symbols, whatever the organism studied; row order is not kept.

Column: 13619_2020_56_MOESM1_ESM.docx-0-Gene_1
Caption: and sharing common pathways. The 20 genes are demonstrated in Fig. 6 (Supplementary Table **1**)  Additional file 1: Supplementary Table 1. Functional association data as obtained by GENEmania database for our input gene set showing the types of functional association between our genes of interest and twenty associated genes
Genes (21): IL10RB, TP53, STAT3, PNMT, TRH, FCGR1A, PIM2, MIA2, OSGEPL1, MCL1, SPIDR, MAP3K5, ELL2, CEBPB, SAMHD1, REG1A, IL10RA, THBS1, IDO1, B3GAT3, ZNF395

Column: 13619_2020_56_MOESM1_ESM.docx-0-Gene_2
Genes (17): THBS1, IL10, ELL2, IL10RA, PIM2, TRH, SAMHD1, MKI67, IL10RB, NAMPT, PNMT, GPX1, IDO1, STAT3, SIRT5, CEBPB, TP53
